Paper: PMC1475749
Gene lists read by software from the paper's tables and supplementary files (Rummagene). Names were converted to human gene symbols, whatever the organism studied; row order is not kept.

Column: gkl386.nxml--Symbol
Genes (56): ATG3, ATG5, CAMSAP1, CBR3, CDC5L, CFAP20, CHSY1, CRKL, CRTC3, CUL1, CUL3, DNAJC2, DNTTIP2, DUSP11, DUSP7, FHL2, GLRX2, HCFC2, HECA, KATNA1, KEAP1, LDHA, LRP12, MBD2, MRPS18A, NET1, NFU1, NOC3L, POLA2, POLR3E, PPP1R8, PRPS2, PSMD14, PYGL, RAP1B, RIOK2, RRP1B, RSL1D1, SAP30BP, SMAP1, TAB2, TAF5, TIMM23, TOPBP1, TP53BP2, TPRA1, TRAF3IP2, TRIM24, USE1, USP1, UTP18, VAV3, WDR82, ZFAND5, ZNF410, ZNHIT3
